Paper: PMC8748772 (part 5 of 6)
Gene lists read by software from the paper's tables and supplementary files (Rummagene). Names were converted to human gene symbols, whatever the organism studied; row order is not kept.

Column: 41467_2021_27778_MOESM4_ESM.xlsx-iProChip_PC9-14_cells_DIA-Unnamed_15
Caption: systematically evaluated the iProChip-DIA performance for proteomic profiling of PC-9 cells in chambers with **1**  Supplementary Data 1
Genes (1348): DYNC1LI1, HSPA4, DCTPP1, HMGB3, HNRNPA3, REEP5, SYAP1, DYNC1LI2, NDUFS3, EPS8, MRPS23, EVPL, SARNP, ANXA4, SH3BGRL3, TRIM25, ANXA2, LMNA, NAT10, LMAN2, LRPPRC, HNRNPDL, SF3B3, ERAP2, GLUL, RAD23A, PRKDC, GOT2, TLN1, A2ML1, GSDMD, KHDRBS1, PDIA3, RHOT2, ANP32A, DTD1, STT3B, BZW1, PTGES3, CMBL, TOMM34, H4C1, ACTN1, IDH3B, CARS2, STRAP, NUDT21, GDA, IARS1, ATOX1, ANXA11, NUDC, TGM1, ATXN10, EIF3B, SNRNP70, RPL5, PPP4C, EDF1, TAGLN2, UBAP2L, ACO2, SERPINB8, CCAR2, ADK, TRIM29, PPL, PSMD11, MTHFD2, SERPINB4, HARS1, DDOST, CPA4, SCP2, U2AF2, RPS6, NOP58, RPL23A, ALDOC, AP2S1, CORO1C, PDIA6, COA6, VDAC2, RPL29, PDCD6, HSPA8, PDHA1, NMRAL1, CTBP1, GFPT1, ADPRS, PPP6R3, IGF2BP3, ARPC3, NOP2, SPCS2, RPL30, MYBBP1A, ACTL6A, ALYREF, RPL3, HACD3, PTGES2, UPF1, COASY, JUP, TARS1, PFKP, AARS1, RPL7, PLOD3, PIGR, MAL2, APEX1, PMPCB, NRDC, MFF, PDLIM7, TRAP1, PTPN1, COX5B, EIF2A, EPHX1, ABCD3, CSTB, YPEL5, HAT1, ELAVL1, UCK2, SART3, FZR1, HM13, MTHFD1, ARPC1B, CHMP4B, JPT1, KRT10, ABCB11, MYH9, PPA2, CLIP1, VAPB, UBE2N, DCTN2, AHNAK2, DCTD, SEC31A, STAU1, CRABP2, BPNT1, UCHL1, SNRPE, LCN1, SCGB1D2, PTGES, GNL3, DNAJC9, APEH, IDH3A, CAPG, LUC7L2, TUFM, XRCC5, RPS10, LGALS3, SSR1, SMC4, SHMT2, ACTR3, RPN2, RRM2, BLVRB, STUB1, UGDH, PPFIA1, DSG3, GAPDH, CTNND1, DNM2, ACBD3, TGM3, EIF3E, LASP1, PABPC4, LARS1, NUP62, RPL34, FUBP1, EMG1, RPL17, AMY1A, ALDH3A1, TJP2, PFDN2, SPTBN1, PDLIM5, EZR, UBE2S, ANP32E, TXN, RAB18, ECH1, PGLS, VMA21, DSG2, LSM2, ALDOA, ATP2A2, PHGDH, RFC4, PYCARD, RDX, RANBP1, MCM4, AP1B1, ARL1, CPOX, APOD, RAB2A, CERS2, PRKAR1A, RPL22, PTPA, SRSF7, G3BP1, COPZ1, HMGA1, HGS, CLNS1A, RPS14, MVP, BSG, CCT4, AHNAK, NXF1, NNT, KARS1, TRMT10C, DIABLO, LYPLA1, UGP2, ATP5PF, KRT34, S100A11, CLIC1, TCERG1, ARG1, BID, HK1, HSD17B4, MYDGF, DSP, CPNE3, XRN2, MYL6, EHD1, FXR2, GGCT, H1-5, HPGD, EWSR1, S100P, ALCAM, CUL4B, TCOF1, PRPF19, DDX18, CCT2, SYNGR2, KPRP, SUCLG2, EEF1E1, ADSS2, STOML2, MRPL50, HADHA, BLVRA, SLC25A10, CKAP5, VIM, GNS, PPCS, HSP90B1, TFG, PGK1, UBE2V1, KTN1, ME1, HSPA5, MGST2, RPL11, ILF3, TMPO, S100A7, UCHL5, LRGUK, LAP3, TBL1XR1, CD44, MBOAT7, LSM12, RALA, CARHSP1, PGRMC1, KRT78, ATAD3B, GTF2I, DDX54, TYMP, EIF5, LGALS7, RPL4, EEF2, RPS18, GLOD4, ERO1A, CD58, DNPEP, PNPT1, RPL27, LTA4H, XRCC6, DDX47, UBE2C, PPP1R7, CALML5, CSDE1, LGALS3BP, RBM14, SRSF5, TRIP13, RPS5, FASTKD4, SRM, KRT16, GPS1, PRPF8, KCNA4, PYGB, S100A10, ACOT13, CKAP4, CAPN1, CAVIN1, RPL7A, RPS3A, PREP, EIF3A, KRT31, SEH1L, POR, SERPINB1, ECHS1, S100A9, A2M, SAMM50, CCDC47, NARS1, MDH1, CALR, PKM, TBCB, SSR4, ENO1, RAB25, GAR1, SF3B2, RRP1, HEBP1, DERL1, TXNRD1, ABCF1, EIF2S3, RAD23B, COPB2, GSTM3, APOA4, IRF2BP2, GRPEL1, RBMX, PSMA4, MATR3, DSC1, VTN, PPME1, LNPEP, TXNDC12, ELOB, DDX23, MRPL12, EFHD2, RBM12, PFDN5, PSMD14, DDX1, ZG16B, RPS27, PPP1R14B, ARPC5, ARHGAP1, GPI, C1QBP, NCBP2, RUVBL1, SMARCE1, COX4I1, HEBP2, SLIRP, CALM1, NEDD8, NONO, CDC42, EIF3J, POTEF, RPL10, AKR1C1, RPN1, TPM1, SYPL1, CSNK2A1, PSMB4, SERPINB5, PFN2, RTN4, MANF, TXNDC17, SLC2A1, MSH6, APRT, BOLA2, SDHB, CUL3, PSPC1, PSMD3, ECM1, SNRPA1, GANAB, NSFL1C, PTGR1, TPM4, TRA2A, RPS13, TPBG, SNU13, NCKAP1, POLE3, OGDH, IDE, PLEC, CMAS, DDX39B, RAB14, FKBP4, AK2, BIN1, PDIA4, MCM6, DNAJB12, SRSF3, FXR1, PPIF, AKR1B10, TXN2, GSR, ARPC2, RPL9, PODXL, ARPC4, PSMA3, HINT1, HSPH1, S100A16, SOD1, LRPAP1, FLG, PLAA, CDK1, RHEB, CHCHD3, SRSF1, PTBP1, DLST, NHERF2, BFSP2, IPO5, RPL19, RBBP7, RPS24, PRDX6, RBBP4, RAB7A, YWHAQ, PSMD13, NUMA1, RAN, SDR9C7, PAK2, IMPDH2, CCT3, PBDC1, GLS, CNDP2, PA2G4, RNPEP, EIF4G2, RPS4X, MRPS28, PSMC4, RPS15A, GMPS, HNRNPM, VAPA, GART, RPL8, SLC25A3, APMAP, LAMP2, SEC61A1, BZW2, FUT8, GHITM, CALD1, MVD, ARF4, PSMA7, KPNA4, AKR1A1, CAPN2, RANGAP1, IARS2, PSMD10, HSD17B12, STK24, SEC22B, LMAN1, STMN1, OLA1, HSPB1, FUS, ACADM, DDX5, SH3BGRL, C3, MYOF, VDAC3, CKMT1A, PSMB1, ALDH2, TOLLIP, LTF, ARPC5L, ALB, PPIB, KRT9, GLO1, KRT73, KRT33B, LCN2, RALY, ATL3, UFD1, RPS3, KRT17, ALDH3A2, TXNL1, UBXN1, TOMM70, RPL15, EEF1G, KRT79, KRT84, NAP1L1, PPA1, ALDH9A1, RACK1, SQOR, SCARB2, PPID, DNAJB11, PSMA6, TARDBP, PSMD1, PSMD12, PIP, DDAH1, PFDN4, PAFAH1B3, CYB5R3, CDSN, RAB11B, DARS1, CLPB, SNW1, PRDX5, NPLOC4, PGRMC2, DPP3, ARCN1, DIRAS2, YARS1, EPRS1, PHF5A, KHSRP, HSP90AA1, FAM120A, NUP210, ETHE1, FBL, ACAT1, FABP5, COA3, EIF3L, LGALS1, ACOT7, PSAT1, GOLPH3, TMEM33, SF1, EIF6, TMX1, PCBP2, PGAM5, VPS35, GSDMA, MCM5, ATP5ME, HCCS, SNRPD2, HNRNPH3, ADAR, PSMB5, ACP1, TTLL12, RPL18, ZYX, KRT77, SRI, PDCD10, ITGA2, SUMO1, PIR, LIMA1, LRRC59, LSM6, DCD, LRRFIP1, EEF1D, SET, TSN, KRT19, KYNU, TUBB3, NAPA, SHMT1, CAP1, PHB1, ARHGDIA, DDB1, GOLM1, FUBP3, TPT1, PRDX1, TMED10, CAPZA1, GCN1, RPLP0, NIBAN2, NUDT5, KRT8, PSMA5, KRT86, RPLP2, PSMB8, PML, PFDN1, CTSD, FSIP2, EMD, HNRNPU, ACAA1, ALOX12B, ATIC, TMEM167A, ATP6V0D1, RPS28, FLG2, DBNL, HDAC1, PYCR3, BUB3, RCC2, CSTA, EIF2AK2, NACA, SUB1, HNRNPA2B1, PLS3, EIF3K, KLK6, SGTA, PSMB6, FDPS, EBNA1BP2, IDH1, ABHD10, PNPO, H1-10, ABCE1, OCIAD2, PITRM1, SLC1A5, TOP2A, LAMP1, PITPNB, NOP56, SRRM2, RPS20, TWF2, RBM8A, OTUD6B, PLIN3, KRT7, CCT5, RPA1, B4GALT1, KRT36, TST, NCCRP1, TMED5, LRRC15, CAPRIN1, DIAPH1, FAF1, RPS25, FEN1, HEXA, TECR, PEBP1, COPE, BCAT1, NCAPD2, PDCD6IP, PAFAH1B1, RPL31, DDX27, EFTUD2, FARSA, PMM2, RAB5C, PARP1, FH, SCAMP3, TES, PSMB3, IPO9, SNRNP200, TSC22D1, SRSF9, SKP1, NUCB1, CISD1, SERPINB3, MAP2K3, PPP2R1A, EIF3G, RPS9, DBN1, PPP1CC, SERPINC1, MTA2, DDX17, KPLCE, CORO1B, CISD2, PRKRA, DNAJA1, HPRT1, GLRX, CRNN, RPS2, HNRNPF, PSMC6, HDGF, NSDHL, COPA, RTN3, CBX3, PALLD, CYRIB, ACADVL, IQGAP1, P4HB, RAC2, CPSF6, LDHA, NPM1, AHCY, MRPL1, COXFA4, SFN, S100A6, KRT13, SQSTM1, CLTC, TPI1, CAND1, SNRPB2, YWHAB, TFRC, KRT6A, IGF2BP1, PPIL3, PFN1, HNRNPC, YWHAE, EHD4, IMPA2, SACK1H, S100A2, CTSC, PKP3, NQO1, HNRNPK, SPR, PDLIM1, RUVBL2, RTCB, SNRPD1, LDHB, NUCLEOLIN, HNRNPAB, GSTK1, COX6C, RCC1, MISP, M6PR, MCM3, HMGB1, PHB2, ESYT1, SOX15, PSMA2, DNAJB1, OAT, CCT6A, HSPD1, COPB1, DMBT1, RPL21, ST13, KRT80, RPL36, CALML3, CASP14, IVL, PDCD5, ZNF207, ACO1, HERC4, AIMP1, SLC25A5, AIFM1, SRSF6, NUDT1, GIPC1, DDX21, DNAJA2, DHX9, RPS23, CCT8, CHP1, RPS15, SEC61B, GLRX3, DNAJB6, TPD52L2, MKI67, RPL38, CSRP1, KRT85, CSE1L, TGM2, VDAC1, RAC1, UNC45A, SGPL1, RPL14, PSMA1, DAD1, PES1, PSME3, AK1, SLC25A6, PRMT5, HTATIP2, NUP205, SERPINB12, RPL35, GOT1, RECQL, CBX5, POF1B, AKR1B1, BAIAP2, MAP1B, ANXA3, UBA2, NAA50, TP53, KIF5B, ARHGDIB, ACAA2, HMGB2, CBR1, ME2, FAM107B, ACLY, CHERP, ITGA6, UBA1, TPD52, KRT6B, HSD17B10, NCBP1, GRSF1, GCLM, SON, SRXN1, HNRNPD, CAT, EMC2, SSB, CLIC4, ANXA7, SDHA, CIAPIN1, NAMPT, DDX3X, RPS8, EIF2S2, PGD, COLGALT1, NDUFS1, IPO7, USP5, MT-CO2, KRT15, SFXN1, DYNC1I2, PCNA, AHSA1, SCAMP2, RARS1, ETFB, KRT14, ERAP1, PRKAR2A, ERGIC1, RPS19, CAPZB, HCFC1, NKAP, NCEH1, NIFK, RPS16, RPS12, DYNC1H1, ANP32B, RPS21, EIF3I, EEF1A2, STIP1, APOC3, PSMD8, ZC3HAV1, OXSR1, ANXA1, MAT2A, GSTP1, S100A13, ACSL3, TALDO1, RPSA, MRPS22, SSRP1, RPL13, MTREX, PRSS3, UQCRB, RCN1, RNH1, LCP1, CTTN, PSMC3, FARSB, PSMC2, LMNB1, SRP72, FSCN1, PPP1CA, PUF60, NSUN2, REXO2, SF3B4, FLNC, AAAS, TM9SF4, POLDIP2, RPL6, KPNA2, RSL1D1, LPCAT2, PRDX2, STK26, SF3B1, PSMD2, WDR36, EEF1B2, TMED9, HSP90AB1, FAU, PABPN1, PKP1, EIF4A2, GTPBP4, DHRS7B, CCDC6, ATP5F1B, RPL24, TMX3, MCM2, ALDH18A1, SERPINB6, SERBP1, ATP1B1, DERA, DDX46, TUBA4A, NDUFV2, SMC2, MAPRE1, MAT2B, ATP1A1, HNRNPH1, ITGB1, HSPE1, PSMC5, KRT5, CYB5A, WDR1, LSM3, RAB10, HADH, PTMA, ITGA3, ALDH16A1, EIF4G1, SLC25A13, TJP1, GSN, RPL12, ERP29, PCBP1, AZGP1, SRP14, SUGT1, DDX42, CTSZ, MRPL49, HYOU1, EIF4A1, EIF5A, ATP6V1B2, RBM39, BLMH, CNOT12, NME1, CLUH, XPO1, CCT7, SF3A1, SORD, CMPK1, LMNB2, AKT1S1, KRT2, ACTN4, EMC1, SDF4, ECE1, OPA1, KRT3, API5, VARS1, PSME2, DENR, PSMC1, NPEPPS, ANXA5, ATP5F1D, BAG3, VCP, TBCA, PPM1G, ERP44, CAV1, CAST, ACTR2, RPL23, BCAS2, TPD52L1, COPG1, MAP2K1, CDV3, RPS7, S100A4, HNRNPA0, MDH2, ATP5PB, PRDX4, ASS1, SEC11A, SUPT16H, DTYMK, COTL1, DECR1, S100A14, CFL1, TRIM28, YWHAZ, TM9SF2, DPY30, MACROH2A1, USP14, SH3KBP1, HNRNPR, KRT1, GSTZ1, HSPBP1, TNPO1, DHX15, NANS, TMEM109, RRM1, TSPYL2, DSC3, TOP1, PTMS, TPR, GNAI2, SBDS, ASAH1, NUP50, FKBP1A, ALDH1A3, CHLSN, RPL27A, ATP5F1A, CD9, NUP93, PSMD5, ILF2, LARP1, TMOD3, CTNNB1, YWHAG, POP1, PRMT1, IMPDH1, USO1, ITGB4, RPL10A, UGGT1, COX7A2, DLD, TMEM165, EIF4H, KRT23, FKBP2, BTF3, S100A8, CPPED1, YWHAH, SAR1A, CTSA, MGST1, COX5A, RAB1B, ANPEP, UQCRC2, G6PD, ARFGAP2, FAF2, EPPK1, PACSIN3, PGM1, DDX41, UBE2K, MAGT1, PSME1, GFM1, NLRP2, VAT1, HAL, HEXB, TPM3, ATP5F1C, PSMD6, SNRPA, SND1, SLC3A2, DSG1, CRK, PFDN6, DEK, DPYSL2, KRT4, ATP6V1F, EIF3D, STT3A, SOD2, TUBB4B, UQCR10, YBX3, CAPNS1, PPP3CA, GDI2, SLC25A24, PAWR, AP2B1, HSPA9, ARFIP1, WDR77, ETF1, MYH14, PDHB, TACSTD2, VAMP8, HUWE1, MYO1E, VCL, NDUFS2, TCP1, EIF2B5, PRAME, YIF1B, EIF5B, FLII, SERPINH1, SNRPD3, BANF1, TIMM50, EXOSC2, EIF4A3, PABPC1, PRPF40A, TOR1AIP2, NASP, EGFR, NCAPH, PNP, SFPQ, CTPS1, ACAT2, MRTO4, PLXNB3, MCM7, LGALSL, SPTAN1, UQCRFS1, ATP5MG, SPCS3, CS, ATG3, PAIP1, HDLBP, GSTO1, FASN, JCHAIN, EIF2S1, CALB2, DUT, MYO1C, HADHB, UFM1, SYNCRIP, LETM1, CLU, TIMM13, TUBB, NAA15, DSTN, DDX39A, IMMT, KRT18, ZNF185, CNOT1, UPP1, FLNB, CANX, UQCRC1, MSN, HNRNPL, MLEC, FLNA, RRBP1, RPS11, OTUB1, VPS26A, PRRC2B, PAFAH1B2, ESYT2, NIT2, CHD4, TMED7, GSS, RPL35A, KDM1A, EIF3F, PDAP1, SLC16A1, PPIA, CLINT1, CALU, PRDX3, PRKCSH, CCDC124, PAICS, ETFA, MAP4, GPRC5A, CDC5L, PACSIN2, UBA3, NAGK, TKT, DNM1L, STN1, PSMB2, LYZ, AIP, PSMD4, UMPS, BAG2, ATP5PO, MYO6, VN1R5

Column: 41467_2021_27778_MOESM4_ESM.xlsx-iProChip_PC9-55_cells_DIA-Unnamed_15
Caption: systematically evaluated the iProChip-DIA performance for proteomic profiling of PC-9 cells in chambers with **1**  Supplementary Data 1
Genes (2421): PCYOX1, THOC5, EIF2B2, CHERP, GOLIM4, FUBP3, NARS1, FTSJ3, GSTP1, POLDIP2, DNASE2, DDX17, DTYMK, UPP1, MCCC1, BPNT1, QNG1, SEC63, CDK5, TXN2, TSFM, MAT2A, CPSF3, PGAM5, PGRMC1, MRPL43, TMOD3, DLD, RPL5, AAAS, PUS7, EXOC8, PBDC1, S100A16, GFM1, NT5C2, ALDH18A1, AP1S3, GSTK1, ZYX, CAPNS1, VPS26A, ISOC1, TM9SF4, NDUFB3, SCRIB, RPL18A, ARHGAP1, SH3BGRL3, DRG2, MYDGF, IMMT, RPS9, DNAJC10, RPS24, PPP6C, LRRFIP1, HSPE1, RPL10, ST13, NUP98, STXBP3, COG4, KGD4, UBA1, LIN7C, RAB7A, PSMA3, UBXN1, STUB1, RPL9, POLE3, MRPL20, YARS2, FAT3, RASA1, UBQLN1, HNRNPUL2, STAU1, CCS, RBM12, XTBD1, DARS1, POLR2M, COPA, BOLA2, INPP4B, VAPA, LRRFIP2, INTS13, CCDC124, TMTC3, LDLR, CNDP2, COX5B, PLXNB3, BAZ1B, UTP14A, PPP1R18, NT5DC1, FIS1, EIF4A3, RRP12, ACOT13, SACK1H, RALY, SPR, TMX2, LDHB, IPO5, BCAR1, EIF4E, NUP133, NPTN, TACC3, PYCR3, FLOT2, MRPL50, SRPK1, CBX3, ESYT1, UBE2T, BZW1, RBM28, MAPRE1, CKS1B, EEA1, RCN2, ZRANB2, GFER, SRRM2, FKBP1A, HSP90B1, EXOSC9, DNMT1, EPRS1, HEXIM1, ARL2, VPS29, DAGLB, CRK, TSLIG3A, LLPH, SNRNP200, PDAP1, TTI1, MTPN, CAB39, PMM2, MT-ND4, NGDN, BIN1, TRAPPC3, PSMD6, CAVIN1, H1-10, PSMD5, APOD, TES, DHRS7B, SERPINB6, GALM, SGPL1, ESD, ABCF3, MGST2, NCOA5, PAFAH1B3, RAB32, SYPL1, PRKAG1, TXLNA, HGS, TK1, TCOF1, MCM7, STIP1, GFPT1, POLR2B, KRR1, TRADD, HTATIP2, GRB2, CAPZB, RUVBL1, OAT, DYNC1LI2, SOX15, LIMA1, ALDH9A1, GNL2, RAB9A, UBXN4, UBASH3B, YWHAE, GNS, OSTF1, PARP4, CKAP5, HEATR1, PLOD1, ACAA2, CSNK2A2, NSUN2, GPX1, QKI, DCTD, TXNDC5, RAB12, PLCB3, TM9SF3, CORO1C, TMEM63A, SLC25A5, AKAP17A, VAMP7, AKR1B10, MAP1B, SMARCD2, ATP5ME, DECR1, IMPDH2, TM9SF2, PSMG2, IDH1, SUMO1, ARF5, ATAD3A, ZNF326, HNRNPU, NUDT2, KPNB1, CPNE1, APMAP, RAB5A, TUBA4A, PDCD6IP, ABHD14B, RELA, PPIF, STMN1, CANX, HDLBP, NUP107, EXOSC10, S100A6, SH3BGRL, PKP2, HNRNPH3, BOP1, RPL22L1, GET3, DBNL, HPCAL1, RANBP2, ATP6V0D1, TSNAX, DYNLRB1, LONP1, NAP1L1, SETD7, UBE2V2, AGFG1, POP1, KRT9, RPS23, MAL2, GNAS, MTIF2, RAC1, TRIOBP, MDH2, USP14, CBFB, DERA, EIF3G, OXSR1, VPS51, ADH5, CTSC, WBP11, LANCL1, PDCD4, ZNF598, PRRC2C, PA2G4, MAPK13, SORD, RAB1B, GRHPR, PUS1, NPLOC4, ITPA, IPO9, ANPEP, PHF6, GATAD2B, DNAH8, EWSR1, SF3B6, PABPC1, IMP3, FIP1L1, PRDX3, YBX3, ATL3, S100A10, PDIA4, NOP56, MRPS23, PSMD10, PPFIBP1, AGPS, TPM1, HNRNPR, MKI67, TIMM21, TFAM, UHRF1, ACADM, KRT16, VAT1, DHCR24, ZMPSTE24, BANF1, FUNDC2, NNT, HK1, ALDH2, RPL10A, YWHAB, CTBP1, SEC22B, MARK2, NEMF, DEK, PPP1CC, PRPF6, UQCRC1, ANXA7, TRIR, HUWE1, DDX23, MRPS35, CRNKL1, ABHD10, CAVIN3, UBA6, HMGB1, EIF4EBP2, RTRAF, DUT, CDC5L, PFDN2, SLC25A13, AP1S1, PFN1, KIF4A, KRT8, MYH14, HDGF, GGCT, TBCA, DDX42, SEC13, LARS2, HMGA1, GSDMD, PRNP, PPL, TKT, SMARCA4, ARF6, TXNRD1, MCM3, SDCBP, ANLN, SRPRA, IARS2, TMCO1, GLB1, RPL7L1, NDUFB4, EDF1, PTPA, RPL28, TOM1, TPP2, CNOT12, RRBP1, SERPINB8, ABCF2, RACK1, ARL8B, YKT6, RPS8, DIAPH1, NCBP1, VPS4A, CMBL, COPG1, JUP, EIF4A1, RB1, CNOT1, PPIA, PGAM1, PDHA1, SDF4, CD9, ETFA, HSPBP1, SLK, RPLP2, CAPN1, HSPA8, CUTA, WDR3, RPN2, DDX46, RCC2, MTA2, XPNPEP1, RARS1, SPTBN1, LMAN2, ACOT9, TMEM43, ACTR2, TRABD, TOMM70, ALDOC, HNRNPM, PPP1R7, DDA1, BCAS2, ANXA1, NUP210, LPCAT3, DENR, TRIM16, COX6C, UTP20, IQGAP2, SRRT, EIF2A, ALDOA, EXOSC6, MRPS31, EIF4G2, NACA, S100A9, KDM2A, TPI1, GSTZ1, DYNC1I2, DDX18, DYNC1H1, TFRC, ASPSCR1, IPO7, PHB2, SRSF10, PLIN3, PLOD3, PPFIA1, AFG2A, OLA1, EXOSC8, SRPRB, EVPL, MCMBP, EPHA2, COMMD3, DR1, GART, GLRX3, GOLGB1, FKBP10, UBE2L6, LAS1L, GNAI2, GDA, SEC11A, PPP2R5E, CSDE1, KRT17, MRPS17, PPP2R2A, L3HYPDH, STK24, LYAR, NDUFA5, EIF3B, MTDH, DDX1, RPS3A, LDHA, MRPS27, MPZL2, NDUFA8, SGTA, LYRM7, ZFR, CRYZ, EMC10, SNRPB2, ISCA2, BLMH, CHLSN, ABCB11, NUP205, PHF14, HADHB, INF2, NCAPD2, ENOPH1, MBOAT7, ATP5PO, TPM3, SLC3A2, STOML2, SEH1L, S100A4, OGDH, TNFAIP2, DIS3, PTRHD1, TRIP10, GPX4, CASP14, HAT1, CIRBP, RPL19, KRT7, ATP6V1A, P4HA1, PARVA, TARS1, ACSL4, SLC44A2, U2AF2, SSR1, EMD, CAPRIN1, SEC24C, SNRPE, LAP3, KARS1, NPM1, ZNF185, PRPSAP1, S100A11, CFL1, DCTPP1, ELOB, TST, ARCN1, RBM39, WDR44, VDAC1, SEC61B, GSTO1, PDS5A, TRA2A, PTGR3, RPS10, ATP5PD, USP9X, MCM6, SLC25A10, TMEM33, COPZ1, NUP214, HSPA5, CLPX, SYAP1, POLD1, HACD3, UTP6, FLII, MRPS16, SSR4, PDLIM4, G6PD, HSPA9, RAD21, RNH1, CAPZA1, NHERF1, TPR, UBR4, PLEC, PMPCA, ACTR3, TSLIG3B, PDCD5, DDOST, ATG16L1, B2M, MTHFD1L, EIF2AK2, SH3BP1, NFU1, TMEM106B, PSME2, EIF4A2, DTD1, ALDH1A3, GOLPH3, FLNB, ILKAP, HSP90AA1, EPHX1, DNTTIP2, CD63, ACOT7, RPS19, PIN4, KRT6B, CRKL, PSPC1, TBCD, GCLC, PRMT1, ARL1, PABPC4, RBMX, SRP14, ARPC3, NDUFS4, PSMD4, PDLIM1, IQGAP1, RAC2, NDUFS2, MDH1, FAR1, CAPG, MRPL58, PPP3CA, ALDH16A1, VCP, RCOR1, SARNP, ARL3, ZC3H18, CD58, HPRT1, HERC4, DRC2, ESYT2, SPCS2, RDX, ATP6V1B2, GRPEL1, MRPS2, DOCK7, MRPL22, LARP1, LRPAP1, MYO1D, TATDN1, NDUFA6, GLOD4, RICTOR, NHERF2, BMS1, SERBP1, MCM2, FXR1, CKS2, U2SURP, ACTN1, ERGIC1, PRRC2A, CASP3, ATXN2L, MYCBP, FRG1, CIAPIN1, PTGES3, EEF1G, HSPA14, PDCL3, PPM1G, IST1, STK26, EIF5, LYPLA1, SQOR, ARPC1B, PHGDH, SUN1, ME1, CDC42BPB, CREB1, TJP1, PTMS, INIP, GSS, ANXA2, NMRAL1, STAG2, PML, DPYSL2, PTMA, RPL24, CHMP4B, ALYREF, RPS15, NIT2, EHBP1L1, SFN, AP2S1, PCMT1, MTREX, CHMP1B, CYFIP1, PITPNB, METAP2, SUPT5H, NUDT21, NEDD8, TCERG1, SEC62, MRPL34, RBM25, BAG3, RPL38, AK4, LPCAT1, SKP1, PUF60, PRAF2, RAB2A, AIFM1, CEP41, TSC22D1, ATP5PF, SNRPD1, AMPD2, SOD2, SUGT1, CYC1, ACSF2, PRKRA, C1orf35, TUBB2A, CCNH, ERC1, RPL27A, RPA1, GSK3A, HSDL2, PPA1, HM13, NDC1, DHX9, SLC38A1, RFC4, EEF2, MRPS11, KRT19, SUCLA2, PTPN1, CHORDC1, TSR1, SMARCB1, COX7A2L, SMARCA5, CLNS1A, UQCR10, DBI, TECR, GTPBP10, CEBPZ, SEC14L2, PIH1D1, SART1, TACSTD2, CALU, YWHAZ, NCSTN, GALNT3, SDHB, CDK6, SPTAN1, LEMD2, PRKAR2A, NEK9, MTCH2, RBBP4, ABCF1, PRPF19, PGP, NOL11, MACROH2A1, GALNT7, CNOT2, EIF3I, PTBP3, EIF4G1, PPP4R1, TOP1, PPIL3, CARM1, DDB2, DDX6, PLP2, VPS35, CDV3, UFSP2, LAD1, UBAP2L, MYO1C, TOP2B, UBL4A, PRDX4, NAGK, RIDA, RAB21, CHP1, DPP9, PAPSS1, ALG3, BID, SUCLG1, TNPO1, THOC3, OTUD6B, SF3A1, HEATR3, YIPF6, FAF1, ENO1, TKFC, COPE, ERLIN2, YWHAG, MT-CO2, MRPS18B, POLR2C, SF3B2, SRM, SNW1, KPNA1, CISD2, UGT1A6, MYL6, PTPRC, KDM1A, ERP29, PTGR1, ATP5F1B, GNL3, CCDC51, STRAP, MOGS, TPM4, PRKDC, RBM17, FLNC, PRXL2A, KRT2, VAMP8, UBE2N, S100A14, FSCN1, MAVS, HDAC2, MIF, LLGL1, UFM1, EML4, CIP2A, PPA2, AIMP1, PACSIN2, TLN2, TPD52L1, ECPAS, NAA10, HSPB1, VPS45, CLTC, MRPS30, RRM1, THOC6, RAB10, LIMCH1, PPP2R1A, MRPL10, ACAD9, DBN1, RPL3, PRRC2B, WDR26, PSMB1, WDR46, SLIRP, FKBP9, CSNK2A1, LIG1, SRSF9, SH3BP4, ERLIN1, SMARCE1, DNAJB12, DNAJC21, AHNAK, RPL11, RAD50, MRPL46, SRP54, CHMP4A, UCHL1, ARHGEF1, CTNNBL1, UGP2, PAIP1, ICAM1, BLVRB, CSRP1, PRMT5, STX17, RPL8, DSP, SMCHD1, RTF1, RPL36, GLUD1, VCL, LARP4B, AP2A1, APP, SPTLC2, VARS1, SMAP1, RAB1A, BAIAP2, SLC25A22, PRPF4, RPL18, HMGB2, AKAP12, SLC2A1, CALD1, TUBB, PLD3, TMED8, QRICH1, RPL31, SERPINC1, TUBG1, HSPA4, PKN1, MRPS10, S100A7, NMI, PAK1, UTRN, MGST1, PHF5A, POLD3, PEBP1, PPCS, SCRN1, ABCE1, PSMA4, RAB25, ATP5F1A, PFDN6, RPL14, PDCD10, TSG101, THEM6, EARS2, DSG2, MAP2K1, CD44, SMNDC1, LTA4H, RAI14, XAB2, GHITM, TOMM40, NOP58, TTLL12, KLC1, NUP62, NUDCD1, DHPS, SAR1B, TBCB, MCM4, TPD52, RAB34, UBXN7, NDUFA2, PSMB8, PDE12, MAP7, MSH2, HEBP2, XPOT, PAM16, DNAJC19, COX4I1, AHNAK2, RPA3, PARN, CLIC4, SMC3, TTC19, VBP1, SEC31A, CSTF3, HARS1, MAP3K20, LMO7, PFN2, ARF4, PTBP1, MCM5, CA2, CTTN, VIM, TMEM165, RPS7, EFTUD2, CNPY2, COXFA4, UBE2I, MAP4K5, TLN1, ATXN10, TRIP13, SLC25A12, PODXL, SEC23A, DDAH1, CEMIP2, NOLC1, APRT, PSMD12, TPBG, FEN1, AP1G1, NUDT1, GOT1, ENSA, SERPINB4, XRCC5, NUP93, DHX15, TCEA1, GNPDA1, SLC12A2, LNPEP, MYG1, EEFSEC, DNM1L, COA3, MAP2K2, PM20D2, MCU, EHD1, TOR1A, ARFGAP1, TIMM8A, SERPINB5, STX3, RALA, CUL1, DDX39A, CAST, FMR1, PSMA6, TBR1, IPO8, AKR1A1, DIABLO, NOP2, STRN, SOD1, GADD45GIP1, VDAC2, NAA50, MCAT, SFXN1, TBC1D15, MVD, GSR, MAPK9, RRS1, SPAG7, TCP1, NSDHL, PSMD11, RAB18, PRMT3, SLC25A4, HADHA, CARS2, HNRNPA3, EIF3F, SHPK, MRPL47, WDR18, NCCRP1, ME2, LCN2, TNIP1, KRT80, LCMT1, CSNK1A1, MARCKSL1, CDK1, GSK3B, MIMS1, NIBAN2, RUVBL2, RPN1, MRPL48, HNRNPA0, NUP35, BICD2, GAR1, RPS27, URM1, PSMC4, CAPN2, RTF2, WDR36, CCAR1, C3, FH, PBK, PNN, TXNDC17, FASTKD4, PARP1, ARPC4, HEBP1, TTC4, MAP4, EXOSC2, DNPEP, NCS1, CAV1, KLK6, RPL13A, DPP3, CSE1L, PFKP, CISD1, COTL1, INA, KIF2C, MPDU1, AHCY, PSMD9, PDIA5, PSMA2, BAX, NUDT5, EIF3H, RNMT, ACTN4, HSP90AB1, FASN, EFHD2, EIF2B4, COA4, ROCK2, POLR2L, PPP5C, CORO1B, PSMD8, SLC25A11, DDB1, UBA2, IK, PYGL, KPLCE, RTKN, NASP, MRPL1, YTHDF3, SMARCC1, GDI2, PELP1, ATP6AP2, CSTF1, TP53, PRPF40A, NMD3, EEF1E1, TSN, RPS21, PC, NUP85, POLR2H, CCT5, UMPS, UQCRC2, RPSA, PSMB5, PSMD1, HTATSF1, APEX1, NAP1L4, TSC22D2, PDHB, NONO, SNX5, RIC8A, PYCARD, PLS3, IDE, SRSF3, FAH, RAB6C, PFDN1, NCAPG, SSH3, CDKN2A, NUDCD2, ARL6IP4, MRPL19, ATP5F1D, KIF2A, HMGB3, LSM14A, ANKFY1, CDK4, MCAM, HOOK1, ADAR, ITPRID2, CCAR2, MRPL54, IRF2BPL, PAAF1, PGM3, CDC37, OSBPL9, HSD17B4, CTSB, PDCD6, PPP1CB, SRI, EIF3A, CSK, ECI1, NELFB, CHCHD3, PPIL1, TMEM35B, ANXA5, LBR, CCT4, ANP32A, SPOCK2, SCAMP2, CFDP1, CTNND1, RFC5, CZIB, PGM2, SEC61A1, GAPVD1, HADH, MRPS22, GLG1, PGM1, PRPF8, PAICS, RPS19BP1, PLS1, PPP1CA, CAT, SRC, MRPL24, ACSL1, CTSA, MAGED2, MAT2B, NBEAL2, DLST, NSF, FAF2, S100P, RPL15, POR, CHMP2B, LSM14B, POLR1C, HNRNPA1, NUCKS1, SMC2, NUP153, UBQLN2, RHOT2, TBC1D23, GOT2, CUL4A, DNAJB11, NXN, SDHA, PRSS3, CSTB, SLC7A5, TRIM47, IVD, SLC25A6, DNAJB6, PPP1R14B, NDUFA10, SMARCA1, EXOSC3, AKR7A2, SUMF2, AKR1C2, PRKCI, SBDS, IMPDH1, COA6, ATPAF2, HDHD5, GAK, NIF3L1, MARCKS, PEA15, ARPC1A, CARS1, EIF3L, LUC7L2, PHLDB2, RPL4, DNAJC7, MIX23, H1-0, PPAT, PRPF31, RFT1, NUP50, HNRNPAB, TBCC, NUFIP2, CERS2, PTDSS1, VPS25, GLRX, TRAP1, DDX3X, MAGT1, OSBP, ACO1, ELAC2, HCCS, CCT3, SSB, SRPK2, LARP4, MRPS26, P4HB, PSMD7, FXR2, LSM2, ARMC6, VPS13C, MVB12A, RPF2, ACADVL, SHMT1, TUBB3, IDH2, PHB1, KRT5, NDUFV2, PFDN5, ASPH, FUS, COX20, API5, REXO2, ZW10, NUP58, COPG2, CLIC1, CDC26, ADK, LUC7L3, PKM, BROX, KRT14, SAE1, CHTOP, GAPDH, ASS1, SSBP1, DDX56, SLC1A5, RPS16, HSD17B10, SF3B1, PSMD2, RTCB, PKN2, KEAP1, S100A13, ACAA1, OCLN, PLAA, HDGFL2, CD2AP, VTA1, CDC27, BTF3L4, MRPL12, SRXN1, RBMS2, TJP2, FARSA, HK2, ZC3HAV1, CPPED1, MRPL11, SAMM50, RAD23A, RAB43, MFF, MSH6, FAU, DUSP23, UBTF, TP53BP1, VPS4B, RPL17, CCDC47, PSMC2, ADSS2, IGF2BP1, DKC1, ADPRS, SH3GL1, SDSL, PPP1R13L, PPP1R12A, WASF2, RPS12, OSBPL8, RPL7A, PNPO, PSAT1, MYO18A, SRA1, GSTM3, BAG2, MYL1, DNAJC9, ATIC, TPT1, ARFIP1, MAP4K4, CNN3, BCAP31, ERAP1, GDI1, MLEC, ACO2, RECQL, YLPM1, EPPK1, ERO1A, CSNK1D, AIP, PPP4C, CARMIL1, RPS15A, CRAT, LANCL2, STAT1, HSPH1, DAPK3, POTEE, LRRC20, PRPS2, BTF3, NLN, EIF5B, KTN1, LIMS1, ELOC, AHSA1, SRP72, AKT2, CASP8, TXNL1, YBX1, AZGP1, CBX5, SLC38A2, UBE2H, GIPC1, EGFR, RHEB, PITPNA, AKR1C1, PTRH2, EIF3J, CCT2, UBA3, MYADM, EIF2S2, SRP68, NANS, EIF3D, WNK1, RTN3, RPL13, USP5, MRPL39, TMEM109, MYO6, HSDL1, DRAP1, UFC1, C1QBP, KYNU, TWF1, RPL6, LSM12, NKRF, SRSF7, ATP6V1F, HSPA2, AKAP1, ECHS1, STT3A, CCDC86, PELO, UBE2Z, ECHDC1, CALB2, AARS1, MAPK3, RAB5B, PGLS, NUDC, MAP1S, WDR70, CAP1, PPID, CHCHD4, RCN1, BCL2L1, CLPTM1L, RDH13, KDSR, ATP6V0A1, PSMC1, CPSF2, TARDBP, VDAC3, TXN, RPL34, MAP2K3, HMOX2, ARHGDIA, PLOD2, TGM2, ASAH1, WDFY1, ITPR3, KPNA6, NMT1, DNPH1, CC2D1B, RPL22, ERP44, CUL4B, TMED10, LGALS3BP, CDC42EP1, PFAS, CYCS, FKBP2, PDIA6, RPRD1B, GOLPH3L, HNRNPDL, SKIC8, DNAJA3, DSTN, CNN2, YIF1B, ACBD3, TMED9, PPIB, PES1, TTC9C, GFUS, ATP2C1, UTP15, PPIE, NDUFB10, WASHC5, SET, UGGT1, TUBB6, LGALS3, PPARD, PSMB2, XPO7, NPEPPS, CTPS1, FAM162A, PSME3, MRPL45, RAB8A, ADAM10, PFKL, FAM120A, RPS11, RPL35, ACACA, NRDC, NDRG1, LPCAT2, SRSF1, SNAP29, TALDO1, PAWR, EXOC3, PSME3IP1, PACSIN3, LMNA, EIF2B5, SSRP1, LZTFL1, ENO2, PAK2, AK2, EIF6, NCBP2, SYNCRIP, CPOX, VMA12, CREBRF, UBE2R2, NFKB2, H1-5, MYBBP1A, YWHAH, MPST, HIVEP3, PSMC5, CHMP2A, PTK2, PCNP, DBR1, SAMD1, SNRPA1, CMAS, RALB, FLNA, CC2D1A, POLR2E, UFD1, GANAB, MAPK1, NDUFC2, TIMM9, MTHFD2, NDUFAF3, SMPDL3B, AIDA, GEMIN4, STIM1, CPNE3, PSMC3, EIF3E, PSMC6, AP1M2, MACF1, NQO2, HINT1, PAK4, BCAT1, BYSL, COPS4, POLD2, RTN4, KLC2, NOP53, ALDH3A1, NUCLEOLIN, NDUFA9, FLOT1, SH3GLB2, CBR1, AFG3L2, THRAP3, RANGAP1, MRPS28, NRBP1, TPM2, NDUFA3, CNP, S100A8, TMED4, HDAC7, SH3KBP1, IDH3B, C12orf57, GLUL, CNIH4, PSMD14, OSBPL3, ABCD3, ILF2, GTF2I, TEX10, SCP2, CLINT1, PPP1R8, DAD1, RFC3, MRTO4, TMEM167A, CALR, AATF, CACYBP, PIR, UQCRB, HCFC1, HMCES, KPNA4, PAPSS2, SPG21, M6PR, GMFB, PAK1IP1, EIF2S3, SCAMP1, UBE2S, UGDH, NME1, TFG, NECTIN2, PFDN4, RPS6KA3, PDLIM7, WDR1, RPL21, H2AC21, CTBP2, PRDX2, ACTL6A, RPS3, AK6, PCNA, RSL24D1, GPRC5B, PRKCSH, ARIH1, PFKM, CPSF7, GCLM, DDX41, EPS15L1, DCTN1, TRMT10C, COPS6, SRSF6, RPS17, UBLCP1, COASY, PTPN12, CDK2, ATP6AP1, PNPT1, EDC4, TPD52L2, BRK1, ISY1, PRDX6, PABPN1, PSAP, PSMA5, EIF2S1, SMC1A, RANBP1, NDUFV1, TTC1, HMGCL, PSIP1, POLE4, NAA15, PPM1A, MAP2K4, CCT6A, BCLAF1, PRDX5, SPCS3, MRI1, FBXO2, ABR, TIMM8B, SF1, SERPINH1, CDCP1, SPTLC1, DNAJA2, MFAP1, HNRNPH2, LARS1, RBM34, RPL7, NACC1, NDUFS3, EEF1B2, TUFM, TOR1AIP1, COX5A, SUB1, LRBA, RAB11B, RUFY1, UBE2K, CDC42, ANP32E, TUBB4B, NFS1, EMG1, SF3B4, HNRNPD, PGRMC2, SRP9, TBL1XR1, CANT1, RAB5C, HNRNPC, UBE3C, PALLD, PTGES, CRABP2, STARD3NL, TACO1, BRD4, TMX3, CYP51A1, FKBP4, JUND, PIP4K2C, TBK1, KRT18, ATP6V1G1, AP2B1, MCTS1, UQCRFS1, LETM1, PCK2, SUPT16H, IDH3G, ADD3, GALE, YARS1, DNAJC8, SNRPA, MATR3, CYB5R3, PLAAT5, PDLIM5, CSTF2, TRIM28, SF3A3, LRRC47, AGTRAP, RBM8A, IRGQ, PYGB, GOLGA3, SACM1L, RAB6A, DHRS7, EIF1AD, PIP, PATL1, CRIP1, ITGA2, DPY30, GATAD2A, RPS13, UROD, ARPC5, AP3D1, UCHL5, SLC7A1, AP3B1, PCBP2, SNX3, HNRNPA2B1, DIDO1, ITGB4, RFC2, DCAF13, SHMT2, TAB1, OCIAD1, SART3, LRPPRC, EPS8, STX6, IGF2BP3, MRPL49, SLC25A24, SLC16A3, ABI1, MPRIP, DNM2, BAG6, HEXA, NDUFS8, RPL30, IGF2BP2, F11R, DUSP3, GRSF1, TIMMDC1, TXNDC12, WDR82, PRAME, HSPA1L, ATP1A1, EPS8L2, ALCAM, PPME1, DPM1, HSPD1, DNAJB1, SCARB2, LAMC2, ATP1B3, SYNGR2, SHTN1, COPB1, RAN, RPS28, RPL27, SF3B3, MIEN1, PRPF3, CKAP4, HYOU1, NAE1, RBBP7, KPNA3, L2HGDH, ARPC2, SUCLG2, QPRT, G3BP1, ATP5MG, LARP7, RDH11, RPL23, ITGB1, CCDC6, ATAD3B, CARHSP1, KRT6A, MTHFD1, ATP6V1C1, BRIX1, BAIAP2L1, TMEM97, CAND1, COL6A1, SIGMAR1, NENF, GOLM1, HEXB, PKP3, LSM3, MRPL14, ADSL, LSM6, PREP, ACAT1, EEF1D, ALDH7A1, QDPR, NAXE, FABP5, IARS1, EIF3K, SIN3A, ANXA3, STT3B, BLVRA, POLDIP3, GBE1, MRPS15, GTPBP1, SNX12, CDK7, AK1, EXOSC4, MRPL53, CTSD, SLC25A3, PAFAH1B1, PPIH, LMAN1, AP1B1, TRIM25, ARHGDIB, RABEP2, THOC2, UNC45A, DDRGK1, NOP14, ETHE1, CCT8, PTPMT1, IRF2BP2, TRMT5, ATP5F1C, CALM1, DCTN2, RAB14, TIMM50, HIBADH, SRSF4, BZW2, POMP, CLPB, EDC3, SH3PXD2B, PRSS8, GALNT2, HIP1, CPSF6, NUDCD3, F3, CUX1, DAP3, BUB3, SCAMP3, MLF2, MOV10, HNRNPH1, FHL2, COLGALT1, IL18, GMPS, HP1BP3, TCF25, MANF, NBN, DLAT, EHD4, THOP1, EBNA1BP2, ATG3, RBM14, SERPINB1, RAB3GAP2, PCBP1, SF3A2, ETFB, UBE2L3, MRPL40, CD2BP2, MYH9, RPS4X, CCT7, NDRG3, PITRM1, UPF1, TMEM205, POLR2A, RPS5, GPRC5A, VMA21, CEBPB, PRPF38A, RNPEP, NT5E, NCBP3, KRT13, CSTA, VAPB, LRRC59, CENPB, DCPS, PSMA7, LAMP2, CNNM3, ADD1, NIFK, TBL3, SEC16A, PNP, RPS14, KHSRP, SUGP2, PAF1, SAAL1, KRT1, LMNB2, PSME1, REEP5, SMS, APEH, SNX2, GLO1, WDR5, CD47, SLC16A1, MYOF, PSMB6, AP1M1, PXN, PSMD3, SFPQ, GEMIN5, MRE11, TIMM13, XRN1, RPS27L, IQGAP3, MELTF, GIGYF2, ZC3H15, MRPL21, TMED7, TSEN34, ACP1, NAPA, DDX21, ENY2, LASP1, DDX5, UBE2V1, LMNB1, MVP, USP10, SNRPD3, RPL23A, CAD, MTCH1, SCCPDH, ENAH, DCD, PSMA1, ERAP2, TPX2, VASP, H4C1, BCS1L, LAMTOR1, NCAPH, RPS2, EPCAM, SNX1, MRPS9, ALDH3A2, STAT3, S100A2, OTUB1, ITGA3, CYB5A, NUBP2, FBXO22, CS, OCIAD2, USP7, GCN1, DNAAF5, ACAT2, CUL3, EPS15, PRDX1, ATP1B1, LGALS1, DRG1, XRN2, KIF5B, FARSB, HNRNPUL1, RAD23B, ABCC1, GTF2F2, NUMA1, SND1, DDX27, ECH1, SNU13, NUP88, PMPCB, HNRNPL, TAGLN2, FAM107B, CTNNB1, NQO1, AP2M1, RAB11FIP1, SMC4, RPS18, PMVK, TOP2A, SP3, HSD17B12, SUN2, MYO1E, ATP5MF, TIMM44, GPI, MSN, NDUFS1, CLIP1, LYPLAL1, NCEH1, UCK2, AGK, SAMHD1, PGK1, RABGAP1, RPL29, NXF1, BAG5, HMBS, MT-ND5, IPO4, PEX3, HNRNPF, COPB2, RRM2, GPD2, HBS1L, NSFL1C, COX7A2, ADI1, RPL12, RPL32, PTGES2, TRA2B, FUT8, MISP, HNRNPK, KHDRBS1, NKAP, PSMD13, IMPA1, SYNJ2BP, DNAJA1, PTPN23, SRSF5, MCCC2, ZNF207, FBL, C1orf122, CYRIB, DHCR7, TOMM34, DLG1, RRP9, ISG15, DDX47, EEF1A2, EMC2, SAFB, SNRPD2, DYNC1LI1, EIF5A, YWHAQ, SPART, PDIA3, PRKAR1A, WDR77, P4HA2, PLXNB2, UBE2J1, THOC1, TIAL1, CTSZ, RCC1, PGD, NAMPT, MRPS7, HSBP1, SAP30BP, SNAP23, PSMB3, EIF4B, ARHGEF2, ENO3, PSMF1, COPS8, ALB, FKBP3, ARFGAP2, NUDT19, PPP6R3, NAT10, MCFD2, ZFP91, FUBP1, ATP2A2, DPM3, MET, ESRP1, NUP54, JPT1, FAM3C, COPS2, KRT10, CDH1, SPATS2L, NCLN, TWF2, LSM4, AKR1B1, RRP1, XPO1, LYRM4, PTPN11, MTX1, EIF4H, DERL1, ANP32B, KPNA2, ANXA4, ATP5PB, COPS7B, NUP155, RPLP0, PSMB4, FDPS, YTHDF2, SH3GLB1, SPIN1, PCID2, ATOX1, PQBP1, SEC61G, CMPK1, ELAVL1, GOLM2, NCKAP1, ACSL3, TMED5, SESTD1, ATXN7L3B, PARK7, SLC30A7, ARPC5L, NLRP2, ANXA6, SLC27A4, XRCC6, GPRASP3, ANXA11, PSMB7, OPA1, LCP1, GLS, MRPL44, ITGA6, CHD4, TBL2, NADK2, USO1, RSL1D1, BSG, MESD, IDH3A, RPS20, CAPZA2, ACYP1, MYO1B, LAMP1, C17orf75, EPB41L2, RPL35A, EMC1, RPS25, EZR, ILF3, GPS1, DHRS1, NHP2, AKT1S1, STAM, SNRNP70, RPS6, PDXDC1, PAFAH1B2, GTPBP4, IKBIP, LCLAT1, SQSTM1, DDX39B, TMPO, ETF1, NUCB1, UCHL3, GMDS, GSN, ACLY, CLUH, TMX1, HDAC1, DHX30, ACIN1, MRPL13
